Source: Rummagene, which extracts columns of genes from supplementary tables. Genes are given as human symbols even where the study used another organism, and not in the table's order.

Genes (241): GDF2, FABP12, EDN3, AGRP, MC4R, NDP, CRABP1, S100A2, OLR1, FGF11, TUBB3, GAST, VGF, PRKCG, PPBP, IL36G, PF4, INSL4, LCN15, ADRB2, IAPP, HNF4G, IL20RB, SFTPD, EREG, RETN, LHB, CAMP, SAA1, COLEC10, IL19, MTNR1A, BPIFA1, CLEC4M, RAC3, DKK1, LCN6, TFR2, IL33R, HTR3B, AVPR1B, CCL24, GREM1, LBP, SEMA6A, MSR1, ACVRL1, CGB5, IL17C, TNFRSF18, IL5RA, NR0B1, KNG1, MMP12, CD79A, RBP4, NR4A3, PTHLH, S100P, CRH, IL23A, PLAU, TSHR, OPRM1, GALR3, ACKR4, FPR2, PTX3, HBEGF, CNTFR, GH2, MCHR1, NR2E1, ALB, CALCB, IL36RN, ACKR1, GCGR, SEMA3G, CRHR1, SSTR5, DES, IFNL3, MDK, LCN8, CHGB, GAL, ANGPT1, FGFR4, CCL23, ANOS1, PGLYRP1, S1PR1, IL11, DEFB126, MARCO, BPIFC, THPO, GDNF, S100A7, NRG3, OPRK1, CCL14, FGF10, OPRD1, BMP15, CST4, OXT, IL31RA, RAET1L, KL, LCN2, ANGPT4, PCSK1, PROK2, BDNF, PGLYRP3, CXCL13, ADCYAP1R1, REG1A, MCHR2, SEMA5A, MUC5AC, HNF4A, FABP7, BPIFB2, AGER, CXCR2, SEMA6D, ANGPTL3, IL7R, FGF5, FGF19, FCGR3B, CRABP2, OGN, IFNE, EDN1, IL37, CRLF1, MASP1, GCG, INHA, ANGPTL1, SST, HTR3A, CGB3, S100A3, LCN12, VIPR1, FGF21, IFNK, NR5A1, GPR17, IL6, VEGFD, GPER1, GDF10, IL36R, SAA2, PAEP, LTBP4, SLURP1, PLXNB3, SLIT2, BMP8A, TNFSF11, SFTPA1, RXFP1, CALCA, DEFA3, CCL25, FGA, GIP, HRG, CGA, RBP2, SSTR1, INSL6, LHCGR, ANGPTL5, NOX5, PRLHR, AGTR2, MUC4, AGT, HTR3C, FGF20, IL22RA2, IL17A, EDNRB, CXCL14, IL33, RXFP2, FGF2, FGR, TGFBR3, PDIA2, BPIFB4, SFTPA2, PRLH, RXRG, INSL3, TEK, IFNL2, CMTM5, BIRC5, CALCRL, GFAP, NTS, PROC, UCN2, BPIFA2, TMPRSS6, DUOX1, PGLYRP4, CSF3, SPP1, BPIFB6, RLN3, ANGPTL7, S100A7A, EGF, FABP4, NPR1, OBP2A, CMTM2, ARTN, CXCR1, MIA, TCHHL1, ADM2, CGB8, CXCL2, GHR, CBLC, RETNLB, LGR4, UMODL1, DEFA4, ADRB1
Column: aging-16-205526-s002.xlsx-Sheet1-Supplementary_Table_1_Genes_that_are_differentially_expressed_and_associated_with_prognosis_and_immunity_in_the_TCGA_and_ImmPort_databases

Paper: PMC10911343
